Source: Rummagene, which extracts columns of genes from supplementary tables. Genes are given as human symbols even where the study used another organism, and not in the table's order.

Genes (10): CDKN1A, PPIA, YTHDF1, METTL3, TRIM21, FTO, METTL14, IGF2BP1, YTHDF2, YTHDF3
Column: 10565_2024_9872_MOESM1_ESM.docx-0-Target_genes

Genes (8): IGF2BP1, YTHDF2, FTO, YTHDF3, METTL3, CDKN1A, YTHDF1, METTL14
Column: 10565_2024_9872_MOESM1_ESM.docx-1-Antibodies

Paper: PMC11150311
